Source: Rummagene, which extracts columns of genes from supplementary tables. Genes are given as human symbols even where the study used another organism, and not in the table's order.

Genes (5): BRAF KRAS PIK3CA PTEN TP53
Column: pone.0013978.s004.xls-Table_S4-Gene
Caption: in codon 600, were amplified. Primers, running conditions and fragment details are described in **Table S4**  PCR and primer details for genes analyzed. *M13 forward primer (TGTAAAACGACGGCCAGT). #M13 reverse primer (CAGGAAACAGCTATGACC).(0.03 MB XLS)  Click here for additional data file

Paper: PMC2980471
